Source: Rummagene, which extracts columns of genes from supplementary tables. Genes are given as human symbols even where the study used another organism, and not in the table's order.

Genes (36): LAPTM5 ISG20 PLP2 CD74 RPL29 RPLP0 H3-3B ZFP36 HLA-DRB5 STAG3 JUNB PPDPF CD99 IFITM3 FXYD5 ZFP36L2 GAPDH PPIB RPL6 RPL19 RPL14 DDIT4 HLA-DQA2 FTH1 HERPUD1 RPL7A S100A10 NFKBIA CRIP2 RPS9 TSC22D3 RPL36AL NACA RPS3A CXCR4 SMDT1
Column: pnas.2023216118.sd04.xlsx-Dataset_S4-Dataset_S4_Detailed_genes_in_the_UpSet_plot

Genes (104): LUC7L3 ZNF638 ZRANB2 RBM39 EML4 ATM GCC2 UBE3A PHF3 CHD2 IKZF3 KMT2C MACF1 RALGPS2 STX7 N4BP2L2 KMT2A OGA NKTR BACH2 ARID1B CCNL1 ARGLU1 MT-ND3 TCF4 ATRX MT2A RPL38 IL7R ZNF292 WSB1 SFPQ NBPF14 EVI2B MEF2C FCRL1 EPC1 MTPN BCL11A SRSF11 TGFBR2 PHF14 MT-CO1 MAP3K1 PTPRC CELF2 RIPOR2 S100A9 KDM5A PCM1 UTRN MYCBP2 BPTF ITGA4 KLF6 ADD3 PAX5 MT-ND4 UVRAG DAPP1 S100A8 REL TTC14 MBNL1 PRKCB ASH1L NAP1L1 STRBP NIBAN3 MS4A1 TNRC6B ITSN2 NIPBL JUN DDX17 MDM4 SETX ACTR2 LYZ AKAP9 SWAP70 RPS29 MYLIP COBLL1 PNRC1 IKZF1 HNRNPU SCAF11 FOS FNBP4 SMCHD1 JMJD1C PTP4A2 WASHC4 HSP90AA1 ANKRD44 SRRM2 RSRP1 ANKRD11 ZBTB20 IFI16 ETS1 PRRC2C LYST
Column: pnas.2023216118.sd04.xlsx-Dataset_S4-Unnamed_1

Genes (26): KLF2 PCBP1 EVI2B LYN RPS4Y1 HLA-DRB1 EEF1G RPS10 RNASEK RPS26 MZT2B MT-ND6 MT-ATP8 CSNK2B YBX3 MT-ND5 SMAP2 RPS17 PTPRCAP RPL17 MT-ND3 RPL26 MT2A CRIP1 ARPC1B YPEL3
Column: pnas.2023216118.sd04.xlsx-Dataset_S4-Unnamed_2

Genes (22): IER2 DUSP1 IL7R HLA-DQA2 JUNB PPP1R15A UBC LCN8 FOS HLA-B LYZ HSPA5 TXNIP S100A9 JUN PCBP2 HBB CST3 CD69 HLA-DRB5 KLF6 S100A8
Column: pnas.2023216118.sd04.xlsx-Dataset_S4-Unnamed_3

Genes (52): FTH1 CD99 CD74 GAPDH PRSS57 RPS3A BIN1 RPL29 GZMB RPS3 RPLP0 WAS ISG20 RACK1 SPOCK2 RPL8 ARRB2 RPL15 LAIR2 DUSP2 EIF3F RPL4 FGFBP2 FXYD5 SH2D2A NKG7 ZFP36 CST7 RPS7 EEF1B2 CD7 RPS4X KIR3DL2 HLA-DQA2 HLA-DRB1 SHISA5 RPL7A PPDPF HLA-DRB5 PABPC1 S100A10 VIM NACA RPL12 CCL4L2 RPL18A RPL19 RPL5 RPL36AL RPL6 RPL14 DDIT4
Column: pnas.2023216118.sd04.xlsx-Dataset_S4-Unnamed_5

Genes (47): ITGB1 MBNL1 SMCHD1 RBM39 NBPF14 KIR3DL1 LUC7L3 S100B POLR2L CD3G RPL39 TC2N JUN N4BP2L2 RPS27 KIR2DL1 UBL5 ATM DUSP1 KLF6 FUS RPS29 AAK1 HNRNPU RSRP1 PTP4A2 MYOM2 JAK1 PLEK CD52 NFATC2 SRSF11 ACTR3 PRRC2C CELF2 MT-ND3 FNBP4 SON DDX17 SLFN5 ACTR2 RIPOR2 DIP2A TXNIP NKTR RPL38 CD3D
Column: pnas.2023216118.sd04.xlsx-Dataset_S4-Unnamed_6

Genes (37): LYN MT-CO2 RPS10 MAP2K2 YPEL3 CRIP1 MT-ND6 MT-ND5 C11orf98 RPL26 RPS26 UBE2V1 IL2RG PTPRCAP ARL4C MT2A MT-ND3 RPS17 GK5 MZT2B ASCL2 EEF1G CSNK2B KIR2DL3 KLF2 RPL17 MT-ATP8 HLA-DQB1 EFHD2 RHOC NDUFA13 PTP4A2 RNASEK MT-ND4L RPS4Y1 TXNL4A SH2D2A
Column: pnas.2023216118.sd04.xlsx-Dataset_S4-Unnamed_7

Genes (22): RPS20 CD160 KIR2DL1 CD3D RPL41 HSP90AB1 ACTG1 DUSP1 UBC LYZ ANXA6 RPL13A HLA-A CORO1A HSPA5 S100A9 CD3E KLF6 HBB HNRNPA2B1 JUN FOS
Column: pnas.2023216118.sd04.xlsx-Dataset_S4-Unnamed_8

Genes (57): CD74 ZFP36 HLA-DRB1 GNLY RAC2 H3-3B PTGER2 PLP2 CCL5 HIGD2A DDIT4 IFITM3 IFITM2 CD99 CLIC1 JUNB DUSP2 RPL14 SH3BGRL3 FXYD5 HLA-DQA2 S100A10 LGALS1 IL32 ISG20 CCL4 WAS LAIR2 S100A11 PSME1 GZMH FGFBP2 GSTK1 ARHGDIB CISH HLA-DPB1 HLA-C NKG7 HLA-DRB5 PPDPF FTH1 HERPUD1 LY6E RPL36AL GAPDH GZMB CST7 ANXA2 VIM S100A4 PLAAT4 LSP1 CXCR4 SMDT1 IFITM1 TAGLN2 HLA-DPA1
Column: pnas.2023216118.sd04.xlsx-Dataset_S4-Unnamed_10

Genes (70): CCR7 RPL39 RBL2 MT2A TCF7 IL6ST IKZF1 PTPRC RPL37 ATM RPS2 SFPQ HNRNPU ETS1 NKTR LEF1 STK4 BTG1 PRMT2 RPS29 BCL11B CAMK4 MT1X RSRP1 SMCHD1 PNRC1 RPL23 MT-ND4 CHD2 ANKRD44 DDX17 ASH1L MBNL1 EEF1G PRRC2C ZRANB2 DUSP1 STK17A CELF2 RPS20 FOXP1 KLRB1 TC2N N4BP2L2 TGFBR2 PHF14 RPL27A ACTN1 MYCBP2 LUC7L3 FNBP4 ABLIM1 RIPOR2 MT-ND3 MYLIP SRSF11 PTP4A2 MAML2 TTC14 SATB1 RPL38 IL7R TNRC6B RCAN3 RBM39 RPS27 PDE7A ITGA6 AAK1 JUN
Column: pnas.2023216118.sd04.xlsx-Dataset_S4-Unnamed_11

Genes (38): MZT2B RPS17 PTPRCAP ARL6IP1 EEF1G RPS10 RNASEK RPL26 PTP4A2 LGALS1 KLF2 EVI2B RPS26 CCL4 HLA-DQB1 CRIP1 GNLY HLA-DRB1 UBE2V1 GZMB NKG7 CSNK2B IL2RG CMC1 MT-ND3 YPEL3 IFITM2 EFHD2 MT-ND6 MT2A NDUFA13 MT-ND4L RPS4Y1 GZMH MT-ATP8 RPL17 MT-ND5 ARPC1B
Column: pnas.2023216118.sd04.xlsx-Dataset_S4-Unnamed_12

Genes (16): LRRN3 S100A9 FOS UBC TXNIP DUSP1 RPS20 H4C3 S100A8 HBB EIF2S3 LYZ RPL41 CD8B JUN CCR7
Column: pnas.2023216118.sd04.xlsx-Dataset_S4-Unnamed_13

Genes (25): IFITM1 ZFP36 WAS PSME2 GAPDH NFKBIA WASHC1 DCX TAGLN2 UBE2L6 DDIT4 IFITM2 FTH1 PAXX CD68 HLA-C LY6E PSMB9 BST2 IFITM3 RETN PPDPF IFI6 HLA-DQA2 MX1
Column: pnas.2023216118.sd04.xlsx-Dataset_S4-Unnamed_15

Genes (34): NAP1L1 KLF6 PTP4A2 MEF2C FOS RBM39 RPS20 ARF6 RPS29 HNRNPU MT-ATP8 MT-CYB NBPF26 DDX17 SRSF11 RSRP1 PTPRC SFPQ NBPF14 RPL23 ACTR2 MLEC NBPF10 MT-ND3 RPL38 HLA-DQA1 MT-CO3 TXNIP ATP2B1 PNRC1 N4BP2L2 WSB1 RPS27 RPL39
Column: pnas.2023216118.sd04.xlsx-Dataset_S4-Unnamed_16

Genes (25): BRI3 RPL17 RNASEK RPS10 MT2A PSMA1 HBB NDUFA13 RPS17 RPL26 RHOC TMBIM4 CSNK2B MT-ND3 TRAPPC5 NME2 MZT2B PSMA2 ARPC1B RPS26 MT-ATP8 HIGD1A EEF1G CRIP1 RPS4Y1
Column: pnas.2023216118.sd04.xlsx-Dataset_S4-Unnamed_17

Genes (13): EIF2S3 TYMP CLEC12A HLA-DRB5 UBC NBPF10 IFI44L NBPF14 PTPRC PSAP TXNIP RPL41 HSPA5
Column: pnas.2023216118.sd04.xlsx-Dataset_S4-Unnamed_18

Genes (78): TSPO RHOG G0S2 TCIRG1 CCL3 CST3 MT2A CDKN1A PSME2 GAPDH APOBEC3A HIGD2A MYL6 UBXN1 FLNA SHISA5 DUSP2 RPL7A LYPD2 ISG15 JUNB PLAAT4 FXYD5 IFITM2 VAMP5 IL1B SERPINA1 CD74 FCGR3A PLAUR GADD45B RETN DDIT4 RPL19 MX1 CCL3L1 IER3 PYCARD LGALS9 IFITM1 PSMB9 FTH1 NFKBIA CD68 CCL4L2 UBE2L6 RPS9 ZFP36 ARRB2 ID2 CLIC1 PSMB10 TNF TNFAIP3 RPS3 TIMP1 DRAP1 WAS HLA-DRB5 PPDPF RPL8 HLA-DQA2 WARS1 PSME1 IRF7 IFITM3 IFI44L LILRB1 TMEM219 LY6E OAS1 HLA-C RPL36AL CCL4 ATP5PD WASHC1 IER2 IFI6
Column: pnas.2023216118.sd04.xlsx-Dataset_S4-Unnamed_20

Genes (68): ARF6 ATP6AP2 CD302 YBX3 METTL9 PNRC1 MT-ND6 CEBPD RPS29 GCA RTN4 RPL38 VCAN XRN2 SGK1 GLIPR1 N4BP2L2 DYNLL1 HNRNPU MT-ND4L TXNIP KLF6 CSTA RPL39 FOLR3 ATP5MJ S100A12 CANX SFPQ SRSF9 SNX3 CYBB EIF3E MT-ND5 NAP1L1 ELF1 MT-ND4 MT-CYB RSRP1 CALM2 MT-ND3 KLF4 KRT10 HMGB1 LYST MYADM AP1S2 PTPRC MT-ND2 DDX17 S100A8 FOSB MT-ATP8 MNDA MT-CO2 FOS KCTD12 PTP4A2 ACTR3 CD36 MT-CO3 ACTR2 SDCBP DUSP6 MT-CO1 EVI2B KHDRBS1 NBPF14
Column: pnas.2023216118.sd04.xlsx-Dataset_S4-Unnamed_21

Genes (44): KLF2 LYPD2 CCL3 MT-ATP8 ARPC1B SOD2 TRAPPC5 RPS10 CSNK2B EEF1G NFKBIA RPL39 RHOC RPS4Y1 TNFAIP3 RNASEK MT2A CCL3L1 RPS26 CCL4 IL1B TMEM176B RETN SLC2A3 BRI3 TMBIM4 CRIP1 FCGR3A PRKCB IFITM2 NBPF26 MT-ND3 RPL26 RGS2 MT-ND6 CEBPD RPS17 BCL2A1 NDUFA13 NFKBIZ RPL17 DUSP1 PTP4A2 NAMPT
Column: pnas.2023216118.sd04.xlsx-Dataset_S4-Unnamed_22

Genes (8): TXNIP IFI6 PCBP2 MNDA CD52 HLA-DRB5 IGSF6 GIMAP7
Column: pnas.2023216118.sd04.xlsx-Dataset_S4-Unnamed_23

Genes (38): NFKBIA PPDPF GZMH FGFBP2 DDIT4 LSP1 TMEM204 CD99 HLA-C RPS4Y1 UBC CXCR4 RBM3 HLA-B DUSP2 RAC2 DUSP1 DDOST CALR HLA-DQA2 DDX3Y TSC22D3 CD3E RPL41 IFITM3 LY6E HLA-F KIR3DL2 PRF1 ZFP36 FCGR3A JUNB HLA-DRB5 PTGDS UTS2 IL32 ACTG1 SPOCK2
Column: pnas.2023216118.sd05.xlsx-Dataset_S5-Dataset_S5_Detailed_genes_in_the_UpSet_plot

Genes (76): IL2RG IQGAP2 MT-ND5 ARPC1B UBE2V1 C11orf98 PTP4A2 MZT2B FNTA CCDC88C RPL38 CSNK2B NDUFA3 NDUFA13 HLA-DQB1 MT2A SRSF10 PTPRCAP KLRB1 PPP2R5A RPS27 ANKRD11 HBB GIMAP1 KLF2 ATP5F1E SRRM2 MYOM2 STK17A ARL4C CEBPD XBP1 ABHD17A EFHD2 RPS10 YPEL3 RPL26 RPS26 ATP5MK CXXC5 MAP2K2 ZFP36L1 CYBA TXNL4A ZBTB7A MT-ND3 MT-ND6 RPS29 PRKX SFPQ AAK1 ARL6IP1 XCL2 RPS17 MT-ATP8 ATM RPL17 ARF6 RPS21 EIF1AX NLRC3 FMNL1 CRIP1 UBL5 RBMS1 RHOC ATP5ME SRSF9 EEF1G RCSD1 PNRC1 RNASEK MYBL1 CD52 RPL39 NAA10
Column: pnas.2023216118.sd05.xlsx-Dataset_S5-Unnamed_1

Genes (13): S100B UTS2 PCBP1 UTY HLA-B RPS4Y1 PTGDS TSC22D3 DUSP1 DDX3Y EIF1AY KIR2DL1 KIR3DL1
Column: pnas.2023216118.sd05.xlsx-Dataset_S5-Unnamed_2

Genes (18): CD3E WAS PABPC1 RPS4X CD7 RPS2 H1-4 HLA-DRA RPS3A CD74 HLA-DQA1 CMC1 HLA-DRB5 GZMK EIF2S3 HBB LAIR2 HLA-DRB1
Column: pnas.2023216118.sd05.xlsx-Dataset_S5-Unnamed_3

Genes (20): CD69 CXCR4 ZFP36 RPL41 DNAJB1 JUNB DDIT4 RPS4Y1 TSC22D3 FOS TXNIP FGFBP2 DUSP2 PIK3IP1 HLA-B HLA-DRB5 NFKBIA DUSP1 UBC IFITM3
Column: pnas.2023216118.sd05.xlsx-Dataset_S5-Unnamed_5

Genes (34): ARPC1B RPS2 TXNL4A MT-ATP8 KLF2 MT-ND6 YPEL3 PTP4A2 UBE2V1 IL2RG EVI2B RPS10 RPS26 CRIP1 MT-ND3 MZT2B RNASEK RPL17 RPS27 ARL6IP1 HBB EEF1G SRSF9 RPS17 NDUFA13 GIMAP1 PTPRCAP H1-10 MT2A MICOS10 RPL26 RPL39 RPS29 CSNK2B
Column: pnas.2023216118.sd05.xlsx-Dataset_S5-Unnamed_6

Genes (11): TC2N EIF1AY RPS26 KDM5D RPS4Y1 PCBP1 DDX3Y UTY MT2A MT-ND6 MT1X
Column: pnas.2023216118.sd05.xlsx-Dataset_S5-Unnamed_7

Genes (10): CD74 EIF2S3 H4C3 RPL36AL HBB LTB IL32 RPS4X HLA-DRB5 IER2
Column: pnas.2023216118.sd05.xlsx-Dataset_S5-Unnamed_8

Genes (23): DDIT4 CXCR4 MYC TXNIP RPS4Y1 CRIP2 HLA-B UBC EIF1AY HLA-DRB5 JUNB ZFP36 IFITM3 RPL41 HLA-DQA2 DUSP1 EIF1 CD69 ZFP36L2 CIRBP H3-3B TSC22D3 NFKBIA
Column: pnas.2023216118.sd05.xlsx-Dataset_S5-Unnamed_10

Genes (39): FCRL3 HLA-DRB1 RPS29 MT2A RPS10 HNRNPL OPN3 RPS17 DDX17 RNASEK MZT2B ARPC1B MT-CO1 MT-ND3 BPTF PTPRCAP RPS27 SRSF9 RPL26 MT-ND6 H4C3 YPEL3 SPIB HLA-DQA1 KLF2 MT-ATP8 TXNL4A MT-ND5 RPL17 SRSF10 BACH2 EVI2B FCRL1 EEF1G IL2RG PTP4A2 HBB CTSZ CSNK2B
Column: pnas.2023216118.sd05.xlsx-Dataset_S5-Unnamed_11

Genes (12): SMAP2 PCBP1 TXNIP UTY RPS4Y1 DDX3Y MT2A DUSP1 KDM5D EIF1AY RPS26 TSC22D3
Column: pnas.2023216118.sd05.xlsx-Dataset_S5-Unnamed_12

Genes (20): XBP1 HSPA5 EIF2S3 HBB MZB1 H4C3 PPIB HSP90B1 HLA-DQA2 ID3 TNFRSF17 ITM2C IER2 GAPDH LCN8 RPL36AL JCHAIN CALR RPS4X SEC11C
Column: pnas.2023216118.sd05.xlsx-Dataset_S5-Unnamed_13

Genes (25): ZFP36 DCX HLA-C JUNB AREG GADD45B FCER1A ID2 WASHC1 IFITM3 NFKBIA PER1 TYMP UBC HLA-B TAGLN2 LDHA DDIT4 RPS4Y1 HLA-DQA2 TSC22D3 LYZ CXCR4 HLA-DRB5 RPL41
Column: pnas.2023216118.sd05.xlsx-Dataset_S5-Unnamed_15

Genes (44): TMEM258 MT-ATP8 RPS2 TRAPPC5 YPEL3 RPS27 SRSF9 PTP4A2 RPS29 NBPF26 MT-ND5 MT-ND3 HIGD1A MZT2B RPS26 PSMA2 RPL39 CRIP1 IL2RG ARPC1B OPN3 MT-ND6 HBB RPL26 EVI2B BRI3 CSNK2B NDUFA3 RPS17 UBE2V1 NME2 RPL37 CYBA HEBP2 TMBIM4 CTSZ TXNL4A NDUFA13 RNASEK RPL17 RPS10 H1-10 CEBPD EEF1G
Column: pnas.2023216118.sd05.xlsx-Dataset_S5-Unnamed_16

Genes (10): DDIT4 TSC22D3 DDX3Y DUSP1 CLEC10A UTY TMEM176B EIF1AY LGALS2 RPS4Y1
Column: pnas.2023216118.sd05.xlsx-Dataset_S5-Unnamed_17

Genes (19): IFI44L MX1 IRF7 HLA-DQA2 RPS4X UBE2L6 IFITM3 IFITM1 OAS1 CYBA CD52 RNF213 HBB BST2 ISG15 STAT1 IFI6 LY6E XAF1
Column: pnas.2023216118.sd05.xlsx-Dataset_S5-Unnamed_18

Genes (37): TSC22D3 FTH1 HLA-C HLA-DRB5 GADD45B LGALS2 RPL41 JUN IER2 DUSP2 PER1 CXCR4 PPDPF UBC NFKBIA TYMP HLA-B DDIT4 TNF RPS4Y1 CD99 CCL3L1 ZFP36 JUNB VIM CCL4 S100A10 CCL3 IER3 TAGLN2 HLA-DQA2 TNFAIP3 PLP2 PPP1R15A ID2 LSP1 CD74
Column: pnas.2023216118.sd05.xlsx-Dataset_S5-Unnamed_20

Genes (61): CEBPD TRAPPC5 MT-CYB MICOS10 SRSF9 SNX3 H1-10 RPS29 SECTM1 MT-ND5 RNASEK DUSP6 HBB CEBPB MT-CO1 MT-ND4 ATP5MJ MT-ND4L RPL26 MT-ND3 MZT2B CYBA ARPC1B MT-CO2 YPEL3 EEF1G NDUFA13 MT-ND6 RETN S100A12 MT-CO3 RHOC NDUFB1 RPS26 EVI2B BRI3 YBX3 RPS17 NBPF26 EFHD2 ATP5ME CSNK2B TAGAP RPS10 RPL17 TXNL4A CD302 CRIP1 RPS2 RPS27 TMBIM4 MT-ATP8 RPL39 PNRC1 CYP1B1 HEBP2 KLF2 CHPT1 CTSZ PTP4A2 GIMAP1
Column: pnas.2023216118.sd05.xlsx-Dataset_S5-Unnamed_21

Genes (26): FOLR3 TMEM176A SGK1 KLF6 EIF1AY EGR1 RBM3 TSC22D3 FOS MYADM MCL1 DDX3Y CCNL1 DUSP6 DUSP1 LGALS2 RPS4Y1 STK17B NFKBIZ UTY PCBP1 JUN RNF144B TMEM176B S100A12 FOSB
Column: pnas.2023216118.sd05.xlsx-Dataset_S5-Unnamed_22

Genes (25): RPS4X CD68 FTH1 CD52 VAMP5 RBM3 JUN HBB IFI44L RNF144B MX1 IFITM3 LY6E RPL36AL NFKBIZ IFITM1 APOBEC3A HLA-DQA2 PPDPF UBE2L6 IFITM2 XAF1 RETN IFI6 ISG15
Column: pnas.2023216118.sd05.xlsx-Dataset_S5-Unnamed_23

Genes (338): HERPUD1 HLA-DMA GNLY ACTN1 FCER1G RCSD1 STXBP2 RPL41 CCL5 TKT LST1 ANXA2 MT-CO1 LGALS3 PTPRCAP ZFP36 GRN RPS24 PAXX GSTP1 FOXP1 FCGR3A HNRNPU CD5 CD3G SEC61G IL2RG CXCR4 PCBP2 CD7 BLVRA MT-CO2 CFP MT-ND4L TALDO1 DUSP1 TSPO ORMDL3 SRGN MT-ND6 AOAH CCNL1 IFI6 GNB2 ATP5ME NAA10 NKG7 NHERF1 PLSCR3 ETS1 HLA-C DUSP14 CTSC FKBP8 BTG1 MT-ATP8 RBM4 IFITM3 ARL4C ZFP36L2 IL2RB HLA-DRB5 CKLF PPP1R15A LAIR2 AIF1 KLF2 SIRAL2 S100A6 ALDOA CEBPD MT1X CLIC1 ATP5F1E MT-ND4 RPS21 RBM3 LGALS1 SNX3 CD69 SIGIRR APOBEC3G MT-ND3 DUSP22 XAF1 DUSP21 MMP24OS CMC1 ARPC5L RPL13A GZMA LEF1 TRIR SATB1 HLA-A GIMAP1 SUN2 ANXA1 PRMT2 THEMIS2 RPL36AL CMPK1 GAPDH SPI1 HLA-F TGFBR2 SERPINA1 MT-ND5 MNDA PLP2 CD300A AGTRAP SRSF2 GZMH VCAN COTL1 DUSP11 FCN1 LTB MATK S1PR5 PTP4A2 PNRC1 CYBA MT-ND2 SFPQ TMBIM4 ITGAM IL32 RPL17 RPS4Y1 HNRNPL HOPX EIF4A2 IFITM2 CD52 EIF1 ATP5MK RPS25 CFL1 MT-ND1 FOS RAB5C MBNL1 DNAJB1 NFKBIA MS4A6A FTH1 CAPG CLIC3 TBC1D10C MT-ATP6 CD8B MZT2B CX3CR1 C16orf54 CST7 TPT1 NDUFA3 DENND2D ACTR3 DDX17 RPS23 NDUFS5 JUN NDUFB1 MT2A TYROBP TXNL4A BLVRB CD247 PRF1 NME2 TIMP1 S100A10 HCST CD3D MICOS10 RPS17 S100A11 CCR7 CD74 CST3 RAP1B TYMP PSAP TNFAIP3 RNF130 RPS20 POLR2L CAMK4 GIMAP7 C12orf75 CD63 TPST2 H3-3B PSMA1 PYHIN1 RPL27A PLEK EVI2B PLAC8 XBP1 MYLIP TXNIP RPS26 SAT1 ECH1 CD68 UBL5 SPON2 UBE2V1 LITAF ATP5MJ LYZ MT-CO3 GZMM CD164 SDHD ABLIM1 HLA-B SNRPN BIN1 RBL2 EFHD2 SPSB3 HLA-DPA1 RASSF1 S100A8 RPL37 LYN LY6E CIRBP KLRF1 EIF3E VIM CCT8 ARF6 SMAP2 SRSF9 CCL4 RPS10 TSC22D3 KLRD1 DDX5 STARD3NL COXFA4 RAC1 APMAP HBB RCAN3 SRSF10 ITM2A ADGRG1 RESF1 CEBPB MYL12A DUSP2 PPDPF HLA-DRA RPS2 TCF25 TBX21 S1PR1 IER2 ARL6IP1 BTG2 YPEL3 RPL34 ITGB2 H1-10 SIT1 TCF7 NDUFA13 RPL23 RPL38 CD99 EEF1G RPLP2 CRIP1 JUNB RPS4X CD53 GIMAP4 CTSS CD8A IFITM1 AP1S2 TC2N ISG15 H1-4 RPS29 IL7R ATM RPL39 HLA-DQB1 LDHB SH2D2A RABAC1 GADD45B ANKRD11 LSP1 TAGLN2 H4C3 TRAPPC5 PCBP1 RPL26 SH3BGRL3 RPL36 S100A4 FGFBP2 SCP2 HLA-DQA1 ABI3 DDOST MZT2A ARPC1B MRPS24 RNASEK RPS27 CSNK2B UQCR11 GZMB KLRB1 FTL KLRG1 RPL37A HLA-DQA2 DDIT4 RPS3A ODC1 SMCHD1 DUSP12 ERAP2 RPL7 KLF6 CTSW RPL36A
Column: pnas.2023216118.sd01.xlsx-Dataset_S1-Dataset_S1_DEGs_of_each_individual_subject

Genes (19): TSC22D3 CXCR4 HLA-B SRSF5 FCGR3A HLA-C PDIA4 TXNIP RPS4Y1 HLA-E UBC PSAP EIF1AY NFKBIA IFITM3 DDIT4 RPL41 PPDPF CD247
Column: pnas.2023216118.sd06.xlsx-Dataset_S6-Dataset_S6_Detailed_genes_in_the_UpSet_plot

Genes (34): PTP4A2 RPL26 RABL6 RPS17 MT-ND3 CSNK2B MZT2B RPS10 RPL39 RNASEK SNRPG ARL6IP1 PSMA2 KLF2 TLNRD1 RPS2 TXNL4A MT-CO2 IL2RG U2AF1 GLRX5 HBB MT-ATP8 EEF1G C11orf98 CRIP1 RPS29 SNF8 PTPRCAP RPS26 ARPC1B HEBP2 RPL17 SRSF9
Column: pnas.2023216118.sd06.xlsx-Dataset_S6-Unnamed_1

Genes (6): EIF1AY DDX3Y GSTM1 UTY RPS4Y1 HLA-B
Column: pnas.2023216118.sd06.xlsx-Dataset_S6-Unnamed_2

Genes (45): DUSP2 DDOST FCGR3A EIF1AY IFITM3 LY6E ANXA2 LAIR2 NKG7 GZMH PPDPF HLA-DQA2 GZMA DUSP1 CD99 ATP5F1B P4HB PSME2 FGFBP2 PRF1 HLA-B HSPA5 CXCR4 ZFP36 TYROBP RBM3 ISG20 NFKBIA SPON2 JUNB TSC22D3 HLA-F DDX3Y DDIT4 CLIC3 HLA-DRB5 LYZ RPS4Y1 FOS RPL41 UBC HLA-C PSME1 CTSW GZMB
Column: pnas.2023216118.sd06.xlsx-Dataset_S6-Unnamed_5

Genes (49): NDUFA13 GIMAP1 RPL39 RPS29 EEF1G MT-ND4 HLA-DQB1 CSNK2B TMBIM4 MT-ND3 RPS10 PTP4A2 SRSF10 MZT2B IL2RG ARL6IP1 HBB RPS27 ARPC1B MT-ND6 FNTA MT-ND5 MICOS10 CCDC88C MYOM2 NLRC3 RPL17 NAA10 YPEL3 RCSD1 RPS21 RPL37 STK38 PTPRCAP RPL38 ATP5F1E UBE2V1 MT-ATP8 RPS17 KLF2 CRIP1 ATM RNASEK TXNL4A FMNL1 MT-CO1 RBM4 RPL26 EVI2B
Column: pnas.2023216118.sd06.xlsx-Dataset_S6-Unnamed_6

Genes (10): EIF1AY KDM5D KIR2DL1 DDX3Y UTY KIR3DL1 HLA-B PCBP1 TC2N RPS4Y1
Column: pnas.2023216118.sd06.xlsx-Dataset_S6-Unnamed_7

Genes (11): H4C3 HLA-DRB5 RPL36AL RPS4X LTB CD74 HLA-DRB1 IER2 LAIR2 EIF2S3 VIM
Column: pnas.2023216118.sd06.xlsx-Dataset_S6-Unnamed_8

Genes (25): ZFP36 RPL41 HLA-DRB5 NFKBIA ZFP36L2 CTSW DUSP1 UBC HERPUD1 CXCR4 TSC22D3 EIF2S3 DUSP2 JUNB EIF5A FCGR3A TOB1 TMEM204 HSPA5 IFITM3 HLA-B TXNIP DDIT4 CD69 PRF1
Column: pnas.2023216118.sd06.xlsx-Dataset_S6-Unnamed_10

Genes (42): NDUFC2 SARNP MT-ND6 CSNK2B RPS17 HBB GIMAP4 EEF1G UBE2V1 RBM4 IFITM2 ARPC1B CRIP1 MT-ATP8 CD300A U2AF1 CHMP4A RPS10 NME2 GIMAP1 HIGD1A ARL6IP1 XCL2 NDUFA13 NAA10 STXBP2 RPL26 CDC42EP3 IL2RG SIT1 TMBIM4 TPST2 RPL17 RPS26 PTPRCAP C11orf98 RNASEK ECH1 RHOC PSMA1 EVI2B MICOS10
Column: pnas.2023216118.sd06.xlsx-Dataset_S6-Unnamed_11

Genes (20): EIF1AY RPS4Y1 PCBP1 UTY HLA-B DDX3Y SRSF5 FOS MT-ND3 GNLY TNFAIP3 KIR3DL1 RPS26 MT2A TC2N CXCR4 KDM5D GZMB DDIT4 TSC22D3
Column: pnas.2023216118.sd06.xlsx-Dataset_S6-Unnamed_12

Genes (15): RPL36AL HLA-DRB5 EIF1AX RPS4X H4C3 RPS2 CD74 CD160 CD7 HBB EIF2S3 GIMAP4 XCL1 GZMK IER2
Column: pnas.2023216118.sd06.xlsx-Dataset_S6-Unnamed_13

Genes (23): DNAJB1 UBC TXNIP FOS CD69 DDIT4 PIK3IP1 JUN RPL41 DUSP1 NFKBIA CD8B RNASET2 HLA-C TSC22D3 JUNB HLA-B HLA-DRB5 CXCR4 IFITM3 CD99 RPS4Y1 CD4
Column: pnas.2023216118.sd06.xlsx-Dataset_S6-Unnamed_15

Genes (37): NDUFA13 UBE2V1 MT-ND3 CSNK2B H1-10 SRSF9 EVI2B ARPC1B RPS27 CRIP1 RPS21 YPEL3 EEF1G MT-ND6 RPL17 RPS2 RPS29 RPS26 ARL6IP1 RPL39 HBB RPS17 GIMAP1 IL2RG MZT2B RPL38 RPL26 PNRC1 PTP4A2 RPL37 MT-ATP8 KLF2 TXNL4A RNASEK RPS10 PTPRCAP MT2A
Column: pnas.2023216118.sd06.xlsx-Dataset_S6-Unnamed_16

Genes (10): TNFAIP3 RPS26 MT1X MT2A EIF1AY PCBP1 DDX3Y RPS4Y1 UTY KDM5D
Column: pnas.2023216118.sd06.xlsx-Dataset_S6-Unnamed_17

Genes (13): H4C3 IL32 EIF2S3 ZFP36 CD74 HBB S100A11 RPS4X LTB RPL36AL PASK ID3 IER2
Column: pnas.2023216118.sd06.xlsx-Dataset_S6-Unnamed_18

Genes (22): DNAJB1 HLA-DRB5 HLA-B NFKBIA ZFP36 MT-ATP6 RPS4Y1 DUSP1 HERPUD1 CXCR4 UBC CD8A IFITM3 JUNB DDIT4 HLA-DQA2 TSC22D3 FGFBP2 DUSP2 LAIR2 RPL41 CD69
Column: pnas.2023216118.sd06.xlsx-Dataset_S6-Unnamed_20

Genes (41): NDUFA13 MZT2B SRSF9 EFHD2 MICOS10 RPS27 TMBIM4 EEF1G HBB C11orf98 CYBA PTP4A2 GIMAP1 MT-ND3 ARPC1B YPEL3 CRIP1 HLA-DQB1 NDUFC2 RNASEK CMC1 SRSF10 RPL26 RPS10 EVI2B NAA10 MT-ATP8 PTPRCAP RPS29 IFITM2 KLF2 ARL6IP1 TXNL4A IL2RG MT-ND6 UBE2V1 CSNK2B MT2A RPL17 RPS26 RPS17
Column: pnas.2023216118.sd06.xlsx-Dataset_S6-Unnamed_21

Genes (12): KDM5D EIF1AY KLRB1 MT2A MT-ND6 TGFBR2 RPS26 UTY MT1X RPS4Y1 PCBP1 DDX3Y
Column: pnas.2023216118.sd06.xlsx-Dataset_S6-Unnamed_22

Genes (26): HLA-DPA1 FCGR3A IFITM3 LGALS1 CCL4 HLA-DPB1 GZMA RPS4X HBB GNLY NKG7 CCL5 RPL36AL GZMH FGFBP2 IFITM1 HLA-DRB5 GZMB HLA-DQA2 CD74 CST7 IER2 LAIR2 IL32 HOPX H4C3
Column: pnas.2023216118.sd06.xlsx-Dataset_S6-Unnamed_23

Genes (127): VIM PHF14 LAIR2 LEF1 RPS27 SH3BGRL3 IL7R GNLY PRMT2 RPS20 ARHGDIB HLA-C RPL23 RPS2 MT2A EEF1G AAK1 RPL36AL SMDT1 HERPUD1 STK17A NKG7 RCAN3 ETS1 CCL4 HLA-DRB5 HLA-DQA2 PPDPF BCL11B RAC2 RSRP1 DUSP2 ANXA2 SRSF11 JUN IFITM1 LGALS1 MYCBP2 MT-ND4 LY6E DUSP1 CISH STK4 JUNB CXCR4 S100A4 ANKRD44 ACTN1 CD74 DDX17 TAGLN2 CD99 S100A10 SMCHD1 GSTK1 LUC7L3 ASH1L ATM FTH1 TGFBR2 PLP2 PNRC1 ISG20 RPL14 N4BP2L2 CCL5 SFPQ ZRANB2 HIGD2A ITGA6 IL6ST MBNL1 SATB1 PTP4A2 NKTR HLA-DPB1 HLA-DPA1 DDIT4 RPL39 CAMK4 CST7 MT1X MAML2 IFITM3 PRRC2C PTPRC FOXP1 FXYD5 GZMB S100A11 CCR7 IKZF1 RPL38 TCF7 ABLIM1 RPS29 PDE7A MT-ND3 CLIC1 KLRB1 TC2N LSP1 FGFBP2 RPL27A CELF2 H3-3B GZMH FNBP4 PLAAT4 HNRNPU IFITM2 IL32 RIPOR2 TTC14 BTG1 GAPDH HLA-DRB1 RBM39 RBL2 ZFP36 PSME1 CHD2 WAS MYLIP TNRC6B PTGER2 RPL37
Column: pnas.2023216118.sd03.xlsx-Dataset_S3-Unnamed_0

Genes (54): RPL26 MT-ND6 CCL4 NKG7 MT-ND5 S100A9 MT-ATP8 EEF1G UBE2V1 IL2RG HLA-DRB1 RNASEK ARL6IP1 PTP4A2 RPS20 UBC RPS4Y1 LYZ HLA-DQB1 HBB MT-ND4L GZMH EFHD2 RPS26 MZT2B S100A8 EVI2B JUN EIF2S3 MT-ND3 PTPRCAP RPS10 IFITM2 LRRN3 RPL17 YPEL3 RPL41 TXNIP DUSP1 RPS17 GNLY CSNK2B ARPC1B FOS MT2A CCR7 LGALS1 H4C3 GZMB NDUFA13 CRIP1 KLF2 CD8B CMC1
Column: pnas.2023216118.sd03.xlsx-Dataset_S3-Unnamed_5

Genes (54): GIMAP1 RPL17 FGFBP2 DDIT4 RPL41 FOS PTP4A2 MT2A CD69 MT-ND6 DUSP2 YPEL3 NDUFA13 ARPC1B H1-10 ZFP36 TXNL4A PIK3IP1 RPS17 CXCR4 RPS26 CSNK2B SRSF9 MZT2B IFITM3 RPS27 PTPRCAP TXNIP HLA-DRB5 RPS29 ARL6IP1 EEF1G IL2RG MT-ND3 KLF2 RPL26 TSC22D3 DNAJB1 UBC RPL39 RPS4Y1 NFKBIA HLA-B EVI2B CRIP1 RPS10 HBB UBE2V1 DUSP1 RPS2 RNASEK MICOS10 MT-ATP8 JUNB
Column: pnas.2023216118.sd03.xlsx-Dataset_S3-Unnamed_10

Genes (21): MT1X H4C3 DDX3Y EIF2S3 PCBP1 RPS26 IER2 IL32 MT-ND6 RPS4Y1 UTY LTB KDM5D CD74 EIF1AY RPL36AL RPS4X HBB HLA-DRB5 TC2N MT2A
Column: pnas.2023216118.sd03.xlsx-Dataset_S3-Unnamed_15

Genes (146): WARS1 ARF6 ISG15 IFITM1 IFITM2 CALM2 SHISA5 IL1B HMGB1 PNRC1 PTPRC MNDA FOSB CYBB RHOG RPS29 FOLR3 PSMB9 NBPF14 YBX3 EIF3E MT-CO1 ARRB2 MT-ND4 FLNA MYL6 VCAN HLA-DQA2 WAS KHDRBS1 SRSF9 OAS1 HLA-C KLF4 CCL4 FTH1 S100A12 RPL39 NFKBIA KCTD12 RPL38 SERPINA1 DUSP6 UBXN1 GCA GAPDH TSPO KRT10 IRF7 ID2 MT-ND5 MT-ATP8 DDX17 GLIPR1 MT-ND3 PSMB10 PSME2 CCL3 NAP1L1 DDIT4 IFITM3 METTL9 XRN2 IER2 MT-CO3 LYPD2 AP1S2 SDCBP SFPQ CANX KLF6 CLIC1 UBE2L6 CCL3L1 TIMP1 TCIRG1 CST3 DRAP1 SGK1 ATP5PD HLA-DRB5 PPDPF JUNB MT-CYB TNFAIP3 RPL8 CD74 CD302 PLAUR CD68 TNF FCGR3A CEBPD CD36 ATP5MJ RTN4 N4BP2L2 RPS9 MT-ND4L LILRB1 IFI44L PYCARD LY6E TMEM219 RPL7A PLAAT4 HNRNPU ACTR3 RPS3 HIGD2A RPL19 DUSP2 EVI2B APOBEC3A G0S2 CSTA S100A8 RPL36AL MT2A WASHC1 PTP4A2 ACTR2 MYADM MT-CO2 MT-ND6 IER3 LYST RSRP1 VAMP5 GADD45B CCL4L2 FXYD5 FOS PSME1 IFI6 RETN ZFP36 MX1 ELF1 CDKN1A TXNIP ATP6AP2 SNX3 DYNLL1 MT-ND2 LGALS9
Column: pnas.2023216118.sd03.xlsx-Dataset_S3-Unnamed_20

Genes (52): CCL4 ARPC1B CCL3 SLC2A3 FCGR3A SOD2 CCL3L1 IFI6 RPL26 CRIP1 KLF2 NAMPT CD52 TMEM176B RPL39 NFKBIZ NBPF26 TNFAIP3 RGS2 BCL2A1 RPS10 RETN MNDA CSNK2B DUSP1 MT2A CEBPD IFITM2 NDUFA13 HLA-DRB5 LYPD2 RPS4Y1 TRAPPC5 RHOC TXNIP GIMAP7 MT-ND3 IL1B MT-ND6 BRI3 RPL17 PTP4A2 IGSF6 NFKBIA EEF1G MT-ATP8 RNASEK PCBP2 TMBIM4 PRKCB RPS17 RPS26
Column: pnas.2023216118.sd03.xlsx-Dataset_S3-Unnamed_25

Genes (98): MT-CYB RHOC FTH1 NBPF26 YPEL3 RETN CEBPB MT-ND4 TMBIM4 RPS27 PER1 MT-CO2 RNASEK TAGAP PPP1R15A TYMP RPS10 GADD45B MZT2B EFHD2 IER3 SRSF9 ID2 CD302 PNRC1 LGALS2 YBX3 LSP1 RPS2 RPL26 H1-10 CCL3 CXCR4 MT-CO3 VIM S100A10 CRIP1 CTSZ DUSP2 ARPC1B ZFP36 BRI3 KLF2 RPS4Y1 PTP4A2 NDUFA13 JUN TRAPPC5 JUNB TAGLN2 MT-ND3 HLA-DRB5 NFKBIA ATP5ME PPDPF MT-ND6 MT-ATP8 SNX3 MICOS10 DUSP6 SECTM1 TNFAIP3 CD99 NDUFB1 TNF CYP1B1 RPL41 CSNK2B RPL39 CCL3L1 MT-ND4L PLP2 CEBPD HEBP2 TXNL4A GIMAP1 HLA-B MT-ND5 EVI2B HLA-C CYBA EEF1G RPS29 DDIT4 MT-CO1 TSC22D3 IER2 CD74 RPL17 HBB S100A12 RPS17 ATP5MJ HLA-DQA2 CHPT1 UBC RPS26 CCL4
Column: pnas.2023216118.sd03.xlsx-Dataset_S3-Unnamed_30

Genes (47): IFI6 FOLR3 S100A12 LY6E STK17B IFITM3 ISG15 TMEM176A UBE2L6 PPDPF CD68 EIF1AY IFITM2 RPS4X MYADM CCNL1 KLF6 XAF1 HBB DUSP1 APOBEC3A DDX3Y RETN FOSB VAMP5 LGALS2 RPS4Y1 MX1 PCBP1 NFKBIZ RNF144B SGK1 EGR1 DUSP6 FTH1 HLA-DQA2 MCL1 IFITM1 CD52 RBM3 TSC22D3 FOS UTY TMEM176B RPL36AL IFI44L JUN
Column: pnas.2023216118.sd03.xlsx-Dataset_S3-Unnamed_35

Genes (140): KLF6 UBE3A PRKCB RPLP0 FXYD5 IFITM3 NIPBL COBLL1 HSP90AA1 DAPP1 CHD2 CD99 AKAP9 RPS3A S100A8 SWAP70 PTPRC MT-CO1 ZNF638 ETS1 RBM39 MACF1 ARGLU1 TNRC6B ITGA4 NIBAN3 PHF3 GAPDH MDM4 MTPN S100A10 KMT2C ADD3 ARID1B RPL14 WSB1 SCAF11 TTC14 RSRP1 CCNL1 PTP4A2 CXCR4 SRSF11 FOS SMDT1 ASH1L LAPTM5 ITSN2 STAG3 SMCHD1 STX7 BACH2 IKZF3 EVI2B RALGPS2 RPL7A NKTR CD74 UTRN TSC22D3 PHF14 JUNB ATRX JMJD1C NBPF14 MEF2C CELF2 ZFP36 MYLIP JUN RPL36AL BCL11A SETX PPIB EPC1 PCM1 LYST NAP1L1 RPS29 BPTF H3-3B RPL38 EML4 RIPOR2 ACTR2 IL7R ZNF292 DDIT4 DDX17 MT2A ZFP36L2 HERPUD1 IKZF1 FCRL1 OGA TGFBR2 TCF4 PRRC2C FTH1 FNBP4 NFKBIA WASHC4 ZRANB2 RPL19 SFPQ UVRAG KMT2A SRRM2 CRIP2 LUC7L3 RPL6 STRBP LYZ ZBTB20 MT-ND4 RPL29 MAP3K1 REL ISG20 PAX5 MS4A1 PLP2 PNRC1 MYCBP2 ANKRD11 IFI16 MT-ND3 S100A9 HLA-DQA2 KDM5A RPS9 MBNL1 NACA GCC2 HLA-DRB5 N4BP2L2 PPDPF ANKRD44 HNRNPU ATM
Column: pnas.2023216118.sd03.xlsx-Dataset_S3-Unnamed_40

Genes (48): IER2 RPL26 CRIP1 MT-ND5 KLF2 HBB HLA-DRB1 JUNB HLA-DRB5 LYN LYZ IL7R PPP1R15A RPS10 RPS26 YBX3 RPS17 LCN8 MT2A SMAP2 MZT2B HLA-DQA2 CD69 EEF1G FOS UBC KLF6 RPL17 EVI2B MT-ATP8 PCBP1 ARPC1B TXNIP DUSP1 PTPRCAP RPS4Y1 MT-ND6 RNASEK S100A9 MT-ND3 YPEL3 CST3 PCBP2 HLA-B JUN CSNK2B HSPA5 S100A8
Column: pnas.2023216118.sd03.xlsx-Dataset_S3-Unnamed_45

Paper: PMC8379935 (part 1 of 3)
